Paper: PMC9424320
Gene lists read by software from the paper's tables and supplementary files (Rummagene). Names were converted to human gene symbols, whatever the organism studied; row order is not kept.

Column: 41467_2022_32661_MOESM7_ESM.xlsx-Reaction_TrainingSet-reaction_step
Caption: raw data, including the training set, can be found in the Supplementary file ‘Dataset **3**  Supplementary Dataset 3
Genes (6): IMPDH1, PDCD2, RHO, RP1, RP2, RP9
